Paper: PMC5522191
Gene lists read by software from the paper's tables and supplementary files (Rummagene). Names were converted to human gene symbols, whatever the organism studied; row order is not kept.

Column: oncotarget-08-41440.nxml--Gene_name
Caption: Next, 1**2**  Differentially expressed lncRNAs and their target mRNA in each tissue–ZMYND12GSTA4ZBTB10DEPDC4SIX1ANKDD1BSYT11TNNT2TEX9FAM177BGLYATL2DERL3MOGAT2CCDC37
Genes (14): SYT11 SIX1 DEPDC4 ZMYND12 FAM177B CFAP100 MOGAT2 ANKDD1B ZBTB10 DERL3 TNNT2 TEX9 GSTA4 GLYATL2

Column: oncotarget-08-41440-s006.xlsx-liver-GeneNames
Caption: gene are presented in Table 2. All of the target genes are listed in **Supplementary Table 5**
Genes (708): TC2N TEX264 FAM32A LTA IL17RE TOR1AIP1 TEX9 FAM76B ESPNL CARD19 ENO4 CCDC30 KCTD20 CHPT1 IL21R TCP11 THEMIS2 PERM1 CDK5R1 MYO1G ANKDD1B UBE2J2 MRPL40 NXF1 TEAD3 EBAG9 HSD17B4 PER2 RUNX3 RPS10 NUS1 NFKBIL1 ABCG5 PRR16 FAM133A VPS9D1 PHC3 ZBTB21 MLN EOGT GJA5 MRAP2 NCOA5 PSMG1 TPST1 LST1 UBE3A TMEM151B PFKM RNF135 WBP2NL CPNE9 SYT12 PIWIL1 MRRF MATR3 MMP9 HEATR6 BRWD1 DDX6 GNG11 PRDM12 LHX6 CHCHD10 ZBTB16 OVOL1 ATP5F1A ZNF862 MNS1 NFS1 WDR55 ZNF76 NKX3-2 IL17D C17orf75 PPP1R8 RAN PAIP2 RPAP2 RIOK3 NFKBIZ SMTNL2 IQCF2 EFCAB14 NME8 FANCE GOPC RHOD LY9 LY6G5B GPAT4 SEC22A PRSS22 METRN STAM2 HARS1 SCN2B RAPSN PHYHIPL SIDT1 HIRA PRRC2A THG1L FAM193B CLPS ABHD16A OR10AD1 ZNF70 RPUSD1 ESYT3 TAF1D GART SCML4 TPM4 ESF1 ATP11A ADM5 IL27 DRGX ACCSL PCYOX1L CLPSL2 SULT1C2 C1QTNF12 EDRF1 FXYD5 SULT1C3 CDCA5 ENTPD4 HINT3 GPR62 LARP4 MEDAG METTL23 RELA HOXD8 CAMP RUNX2 YBX1 VPS51 APBB3 SLC12A5 MYH3 LCN8 CXXC5 CXCR5 C8G TBC1D7 ZBTB37 C8orf48 CYP20A1 CYTL1 RAB29 TMEM223 TXNDC17 CMTM7 CNNM4 ERCC6 FBXO9 BZW2 PPIH RTF1 HIVEP2 PHTF2 CNIH4 FAM133B SLC47A1 NABP1 ZNHIT2 TNFRSF4 CENPL ZFPL1 LY6G5C MFSD11 LSM11 SLAMF8 IL19 BMX MOGAT2 RABL6 CLEC4G SCN1B RPS12 HYCC1 ANTKMT B3GALT6 RYBP MPZL2 CEP162 PABIR3 SLC17A8 TMCO6 MBNL2 KIF3A MKNK1 TRIM13 C9orf43 MSLN TENT4A CHD3 HMGA1 SNRPD1 DCP1A TUT4 TMEM185A HELZ CSNK1A1 CEP135 RDX BCCIP FAU AIF1 RIF1 CD302 HOXD3 FANCA CHAT DNAJC28 LPIN3 FAAH ZMAT2 TGM5 EXOC1 FGF23 IVD ZNF276 MCMDC2 ETFDH TMEM218 SDF4 PRPF38A PNPLA6 GPANK1 DPEP1 ST6GALNAC1 APOL6 ARID5A MIF MPZL3 ATP4B TTLL10 RCOR3 BLCAP DEPDC7 LTO1 LMF1 FGD3 PARP3 HTR3A CFAP20DC PABIR1 INPPL1 ELK4 NDUFAF5 ZBTB22 DDX39B CD3G GDF11 TIA1 CYB5R3 NUDT4 ABHD14A SH3BP5L EDF1 FGF4 MED31 PRKAR2B LCN12 CEP83 GNG13 ZNF395 SLC23A1 RHBDF2 BAG6 FUBP3 SERPINC1 KLHL30 FAM170A IGSF5 AGR3 CDK10 PGPEP1L CADM2 ATM CLDN19 FGF19 CTRC H2AZ2 MED15 PDGFRL TMEM87A ASB8 CIAO3 PRDX6 ACP2 RAB8A NKIRAS1 HNRNPAB GLMN ST6GALNAC2 FAM111B TMF1 ALDH3A1 CHTF18 IL20 DNAJC18 BCL9L IL4 BORA ADPRM ACADL MORN5 ZNF207 PTPN18 SNRPA1 ATP6V1G2 REST NPM3 ATXN7L3B OGA TAX1BP1 ING3 MOB3C ATP6V0C DARS2 DMBX1 EXPH5 DEF6 TFRC C1orf50 MYBPC3 ADAM10 TINAGL1 DONSON RBM48 VPREB3 B3GALT5 MBNL3 C2orf42 SYT11 SYCE1L KCNRG UFD1 SLC37A2 FAM120C SLC41A1 EIF4EBP3 ZC3H8 EIF2B5 LINS1 ABCC5 CIB3 GHR POLE3 RPL10A SIGLEC15 SPATA22 TKT ZMYND12 MRPL42 SLCO2B1 XKR8 KANSL1L NREP MAPKAPK5 MINK1 MON1B LCN6 C12orf43 TRMT11 CEP97 TRPM1 RNASEH2C TAPBP SPRING1 FBXO39 MAPK8 AKIRIN2 S1PR3 GLRX5 VPREB1 ITPKA SHTN1 GINS4 BRPF1 SLC13A5 SETD5 TM7SF2 ADPRHL1 PHPT1 TSPAN13 AKR1E2 CCNDBP1 SLC2A11 XPO4 RBP7 NUCKS1 FBXL16 KDM6B BTBD10 TIGAR DTX4 BACE2 SMPDL3B LYPD6B CYGB CLDN5 ABCG8 FAM163A GLYATL2 AXL PPID ALDH2 TADA3 STX2 CNNM3 LHFPL6 ZNF487 FABP3 KLHL7 FAM204A VPS52 GRK1 PABIR2 CDC45 IQCF3 RPA2 RBM18 CNTROB JAZF1 TMEM141 UROS HES1 TMED9 ZNF311 LHFPL5 GCSH PLCG1 IQCF6 WDR74 SPATA2L B3GALT4 IQCF5 DPRX JMJD6 CADM1 ASB7 ABHD14B KCNIP2 IFT74 SNAI2 PSMD11 MRPL51 PIBF1 RIMKLA NHP2 PPCS RRP9 PER3 NXPE3 MAP9 ROMO1 SPI1 UPK2 RAD23B CD14 GPR160 AMMECR1L RPL13 DIPK1B CHRM1 RHBDL3 MRPL19 MOSPD1 STING1 NUP155 ZDHHC23 SEC16B GRAMD1C C22orf39 TNFAIP6 MREG RBM24 SAMM50 THUMPD3 SENP1 HNF1A PPBP HOPX HTR3D DRAM1 MPEG1 A4GALT CD96 C4orf17 PSMD12 NNAT CCDC83 EYA3 SYVN1 NME6 NDUFB1 CCND2 TRAPPC1 TEX38 TM4SF4 TRIM27 TMEM220 AHDC1 SAXO5 INIP PNPLA8 SLC9C2 HES4 BLTP1 AANAT CKS2 ASPA NDUFA8 RARRES2 KRCC1 ONECUT2 THAP9 AKR1C3 EFHD2 CREBBP ZDHHC19 FXYD3 SLC35A4 SPINK2 LAMTOR1 DCAF12 SOX30 DYNC1LI1 CHMP1A PRCD PLAA FBXO30 NAALADL1 ECSCR ADCY5 UBE4B MYOZ2 NDUFAF1 ZNF770 SON CEP70 SRA1 FBXW5 HES6 SMARCA5 CD3D SERINC2 GTF3C1 CLINT1 KNSTRN PNPLA3 DCX GLYATL1 FGF6 UBA3 MAMLD1 TNFRSF18 SNX15 DAXX ATXN3 LCN15 FBXO25 BET1 ALOX5AP WDR46 UTS2 SLC22A6 EPB42 SLC45A3 HOXA2 ITIH1 FOXA2 CCNB1 GRM2 GCC2 HAUS1 OASL GAB1 BCL9 CCNI2 BSPRY DEPDC4 CAPN6 RPS18 SATB1 LIPK FAM76A CATSPERH AGR2 CNTLN SRPK1 SYBU REXO2 DIO3 HARS2 CD3E IL17B TNF SLAMF7 CEP350 FAM13C HTR3C LIN54 JAML PF4 ACE2 HAGHL ARMC12 SPICE1 SMARCB1 NUP42 CD244 MCCD1 ARPC4 TCP11L1 DERL3 GPR85 DCAF12L2 KAT5 LTB FHAD1 SLC9D1 B4GALT7 C4orf46 FAM177B RASAL3 SYNPO2 SULT1C4 CD200 SCN4B PPARD CAMK1 CD40 ZC3H6 MRPL49 RXFP1 APOM HSD17B13 HPN TRAF2 CCDC9B AP5B1 CPED1 PEX1 MZB1 MBNL1 HSD17B11 PHOX2A ACP6 POC5 PPP1R42 PATL2 UBAP2 MAMDC4 KLF6 FAM81A XAF1 B2M ZBTB10 ESCO1 MZT1 STX5 TRPV3 ANAPC15 GSTA4 KLF9 CRYZL1 RPUSD3 DCUN1D5 IQCF1 IL13 MSX1 CILK1 POGLUT3 LEMD2 JAGN1 RGL2 HOXD1 PIK3CG CRP LRTOMT BATF2 SAC3D1 C22orf15 STX12 CCNL1 HTR3B DND1 IL10 LGI4 OGG1 TRIP11 GCM1 PSTPIP2 EMILIN3 LCN10 ZNF692 RBFOX2 WDR26 GRAMD1A POLR2D FCER2

Column: oncotarget-08-41440-s006.xlsx-muscle-GeneNames
Caption: gene are presented in Table 2. All of the target genes are listed in **Supplementary Table 5**
Genes (715): ESRRA ELMOD2 ADPRHL1 ZBTB21 GPS2 CD70 LGI4 ANGPTL1 LY6G5C NDUFAF2 DNASE1L3 GPATCH3 CYREN DIO3 BMX C15orf62 TNFRSF4 MICU2 PPP1R14B BAIAP2L2 SLC67A1 TTLL10 NDUFB7 KLHL40 DNAJC17 CFAP184 ELMO2 PRCD PRKACA ACADVL GSE1 ASH2L HBM SLC25A1 SIX6 IGFN1 RACGAP1 RNASEK DRGX GRAMD1A CPED1 EYA3 SRL MNS1 THAP2 GOPC GFI1 TMEM35A C9orf50 SEPHS1 SYT11 ARID4A SLC17A8 VPS37B PIWIL4 RCC1 RBM33 PNPLA6 RAB4A ATP9A MPG TMEM223 MYL1 CLMB STAC3 PHLDA3 GPN2 GSTA4 B4GALT7 LIN54 MCMDC2 GPANK1 RPS10 ITIH1 HES6 CHAT GNG11 RPA2 SYF2 OTUB2 SIGLEC15 RHPN2 IRX3 TDRD1 CIAO3 PHF11 SLC11A1 MAT2B KIAA0040 NCBP1 SAXO5 ARPC2 UCP2 SETDB2 TRIM50 TOMM6 LRRC19 LYSMD1 ABHD16A LTO1 ACER1 ARL1 YIF1A TNF ING3 THAP9 MOSPD2 MITF ATP5PF ZNF322 FAM204A NDUFAF5 NOP58 SRPK1 ZNF862 NBEAL1 CCNG1 FAM13B TNNI1 CLEC4G PRRC2A CAMK1G TIGAR ABCC4 CA4 CCDC12 SLC2A4 NFYC TIPE2 SETD5 SEH1L CEP70 GMPR2 FAM161A ANKRD40 HGSNAT NUP133 FABP3 IL9R EHBP1 AQP10 LY6G5B NEDD1 NOP9 CENPL WNT8A ATXN7L3B ANTKMT ACADSB SCAPER NPAT TOB1 CPNE9 MLLT11 KIAA1217 CDC42EP4 HYCC1 SIX1 ARHGEF33 SESN1 SERPINC1 ATP4B HSP90AA1 RBM18 ASGR2 SHE C4orf33 TOR1AIP1 COXFA4L3 RLN3 PTH CCDC110 NRSN2 RPAP2 SEMA6C CAMP SLC35H1 VGLL2 PDGFA C14orf39 MBIP R3HDML ABITRAM NFATC4 GABARAP CFAP96 RBCK1 FKBP2 ABHD12B RCBTB1 TSSK1B VIL1 SOX30 ARHGAP11B FANCB PDP1 INTS10 UBE2J2 PLCG1 RFXANK CLINT1 EEF1AKMT2 PLAA ASPA EIF2B5 WFIKKN2 TMEM140 NUDC SS18 CARS1 SPA17 PPM1A FITM2 MAS1 XPO4 TRIP11 ATP6V0C DLK1 KCTD20 SLC30A4 ADPRH MED20 DPT MRPL42 BAG6 HIF1A CAVIN4 IFI27L2 HSPA4L NPRL3 COX17 CLN5 SLC25A41 GPR160 PPP1CB CNNM3 ZBTB16 EMC8 FAM193B EPRS1 GIPC1 KLHL30 IFI27 STX5 LRTM1 CCSAP RFX1 CEP162 CDC14B MCCD1 ADGRL1 DNAJB13 SNRPN CPLANE1 TNNT2 TOR1B RPS6KA4 TMOD1 ROBO4 TMEM91 TRPT1 TAF12 SLC25A33 RPUSD3 SCN1B PACS1 SCG3 MORN2 THG1L SYCP2 ACE2 TMEM87A SSTR2 HAUS1 ACKR2 RABGGTA TMED9 CCDC88B PARD3 ADRB1 NRIP1 CYB561 ZC3H8 FKBP6 PHC3 WTAP LSG1 HES1 CDC42SE1 DENR ZBTB37 IL17D HIVEP2 PPP4R3A PROK2 ALOX12 NUP155 PALM3 HIP1R ZNF428 TIA1 RPS3 S1PR3 PRKAB2 PSMA5 LRRC30 FAM163A SLC16A8 NR2C2AP NUDT19 BCL6B ACAT2 CHTF18 SIX4 TADA3 HMGA1 CEP192 PODNL1 NRDE2 IL27RA TMEM50A ARPC4 KDF1 MTNAP1 ZMYM2 TCP1 KCNRG B3GALT6 TBC1D9B HIGD1A POC5 PDLIM3 SMPDL3B BYSL ADRB3 PNLDC1 HCAR1 SLC35D1 UCP3 SPOCD1 LAD1 DUT TGFB1 NUS1 RC3H1 SCARF2 ESPNL SLC25A31 EXOC1 FYB2 EMCN NUDT4 TMOD4 BRPF1 SELENOP UFSP2 TECR KCNE3 CLPS GIPR HES4 GPD1 PSMA3 RIN1 HEATR6 FAM76A E2F5 VPS72 ACCSL YIPF3 ATP2A2 NFKBIL1 SAV1 SNAPC1 TAX1BP1 SPIC GDPD5 FGF4 RCL1 SLC16A9 GTF2F1 FBXO9 SIRT2 SHH INTU FGF23 KCNK4 THUMPD3 CLCA2 POGLUT2 TANC1 DDX39B PRDX5 ASF1B ERCC4 MAP3K7 CCDC62 CCND2 TRIM13 ACTA1 EIF4E3 RYBP TBC1D9 USP20 C11orf65 ABCC5 PKP1 CCDC13 CLDN7 PSAP BMAL1 JAGN1 GABPB2 GCM1 GPR137 SNRPD2 PPP1R42 FBXL3 RCOR3 TBC1D20 GINS2 NEDD8 HPD ZNF326 THEMIS2 DNAJC4 DHRS1 FAAP24 POGLUT3 LRP2BP TMOD2 PRSS22 FGF19 ZBTB47 GK5 GLMN AANAT DARS2 CHRM1 TRMT61B OTX1 ATP11A POPDC2 SIPA1L2 MSLN ZCCHC3 IL17RE TET2 DLK2 ATF6 FAM43A ASIC1 HABP4 RHBDF1 POLR1C BLTP1 FAABTP RHOF NTSR2 LARP4 ISCA1 SHPK LYSMD2 PSTK IFT74 CILK1 NDUFA8 DHCR7 IL27 TSSK2 GATM NR0B2 VCF1 RAB42 CEP135 GCHFR VPS18 OLFML2B SERINC2 ARMCX3 IL17A COG1 ADAM10 WDR74 ZDHHC20 RMDN3 AGBL3 AFG2B ZNHIT3 OGA FCRLB SETD1B MRRF WNK2 CNNM4 LSM11 CLPSL2 CEP57L1 RAB22A NXF1 BAD TENT4A NIN GCSH ATXN3 PLA1A NHP2 ANGPTL2 CCND3 TINF2 KLC2 POLR3K IKZF2 PRKAA2 STAR PABIR3 MAPK8 PSTPIP2 DBN1 ANGEL2 ZMYM5 RYR2 FERMT3 TEX9 TMEM151A MYEF2 H2AZ2 GPR85 VEGFB GSC2 TCP11L1 SMARCD1 GNG13 HAGHL NUDT22 HPN SLC5A3 ALKBH7 PER2 SOD2 SOX12 TOR1A ATP6V1G2 TANC2 NKIRAS1 IKZF5 NDUFB1 KCNMB2 TENT5B ADCY4 KLHL35 RSRP1 CRYBB3 EMILIN3 CNTLN LHFPL5 ABRAXAS2 CCDC186 CKS2 IL17F PTGES PRSS50 FGF6 MOSPD1 RHOV APOM PTH1R C9orf78 CAMK1 DVL2 ARL13A EXOC4 LHX6 CNIH2 HTR3A OGG1 ESF1 IFT81 PABIR2 HNRNPUL1 LUC7L3 AVEN C8orf48 SDF4 CEP89 GGH VSIR MCOLN1 DMPK CCT2 C19orf67 TRNAU1AP KHSRP PLCB3 TADA2B LTB ATM MSANTD2 SLC22A6 EBAG9 ACAD9 MRPS6 DCAF15 TBC1D7 PKD2L2 JAZF1 MYO1G CEP83 SMIM15 CEP350 ATRX LTA SYBU MRAP2 ESS2 CTNNAL1 MYOT CYGB PSPN PIP5K1A MRPL18 ZFYVE19 QPCTL HHATL C1orf141 RGCC CLCA1 PLEKHB1 DHX57 IQSEC1 LPIN3 TTPA LRRC73 FAM76B LAMB3 LSM1 ANAPC13 FXYD3 FAIM ARMC12 MYL3 ATP5F1A HTR3C ANKRD37 TUT7 GRK1 CATSPERZ FCER2 EXOSC5 UBE4B FXYD5 RHBDF2 ZNF662 TMEM44 SLC12A1 SOX10 GRPEL1 FZD9 RANGAP1 ROBO3 CD248 TNFRSF18 NME6 ESYT3 CHADL TGM1 CHPT1 PSMA8 LST1 ELP1 SPATA22 EIF4EBP1 C1QTNF12 UTP20 HBZ RAD23B LTB4R RIPK3 GDAP1L1 SLC9D1 MORN5 KCNIP2 ARMCX6 MYL4 ZC3H6 ANKDD1B FLNB PLN EP300 HMMR PSMD4 RPUSD1 OSBPL5 C2orf42 DCUN1D5 TNIK HNRNPAB LMO7 ERCC6 NPM3 CD200 ACAT1 RNF4 SCNM1 ST6GALNAC1 AIF1 DEPDC4 BTBD10 BET1 XKR8 LMF1 MBNL3 CCT4 SKA3 DEPDC7

Column: oncotarget-08-41440-s006.xlsx-fat-GeneNames
Caption: gene are presented in Table 2. All of the target genes are listed in **Supplementary Table 5**
Genes (740): OR10AD1 PSMA5 SYT11 TMED2 LRFN3 EGLN2 BZW2 PPID GRM2 AANAT GRAMD1A CCDC112 INIP IL27 CD3E MSLN DPPA5 NFKBID GATM CPED1 GDF11 BZW1 FOXA1 PRR3 PIGN AHDC1 SAMD13 PEX11B ENO4 ZC3H6 ADRB1 NUS1 ATAT1 MRAP2 CYB5R4 ZNF18 CLN5 ATXN3 JAML TLCD3A ST6GALNAC2 MAP3K19 MITF ITPKA SCAND1 KCNK4 TEX9 LHFPL5 SYCE1L THUMPD3 WTAP C2orf42 COX18 PPIL3 SOD2 IFFO2 SMNDC1 OR2K2 FRS2 KHDC3L NDUFAF5 CENPI ANXA2R FGD3 SLC46A3 GPR137 MORN5 FBXO9 INTS10 ACAT2 THAP2 MOS CHCHD7 RPS6KA4 DDX18 IQCF1 FAM13C HTR3A TOR1B PYURF GNG10 PARP11 NUP155 ATXN7L3B WDR43 CCDC186 FCRLB SETD7 PGGT1B FLNB RPA2 NBEAL1 MRRF ZBP1 JADE1 FBXW5 AGR2 GSTA4 ESF1 RBM8A EDF1 CLEC1B STARD3 GPRIN2 ESAM FOXJ2 GAPDH RTF1 CEP70 NIN WASL SNAP47 CAPRIN2 OLFML2B LDB2 PFKM EXPH5 ANGPTL2 MN1 TRPS1 TPPP3 CD3D PCK1 PSMC6 TPST1 MRPL4 ZNF70 SDHAF1 CDK5R1 NNAT NDUFAF1 ASB7 LMOD2 OR2C1 NKX3-2 CT55 CYP24A1 PALLD DCAF6 NXN CARS1 ZNF75A GPR62 TTC6 KLHL35 NCAPD2 CAMK1G CHST10 ESYT3 FAM193B ECPAS TWIST1 DNASE1L3 SEMA4G PTCRA KNSTRN FGF6 GTPBP10 KLHL30 TDRD1 HCST EMILIN3 GCSH IFFO1 KANK4 ROBO3 ZFP69B CEP350 GTF2H5 CLCA2 CD8A ZC3H8 CNNM3 RUNX3 CCDC12 MBNL3 SIX6 ICAM5 KIAA0040 ANGPTL1 C16orf90 SYNE4 ADPRH ADM5 TMEM141 TAX1BP1 EFR3B CRP DNASE2B EIF3G DIO3 ASB8 C1QTNF7 ZNF174 C1orf141 RHBDL3 ING4 GOPC P2RY11 CLPSL2 CEP97 AKAP17A ZNF449 DNAJC4 RNF135 MPZL2 MAEA ZGLP1 SLAMF8 ANKRD35 CNPY3 AGR3 GRAMD1C CNNM4 MED28 SIX4 MAS1 PLAG1 FAM161A HES6 BET1 PIP4K2B DRGX CEP162 ERCC6 ACADL ELK4 ELMO2 MIEN1 C17orf75 CARD19 PPL ANTKMT AMMECR1 MRPL43 SLC45A3 GPR161 TRIP11 HES1 H3-3A CCDC126 RAB33B CAVIN3 MBNL2 POMP EYA3 PHC3 ADAM10 USP20 DDX55 DRC4 GEN1 NOL6 FGF19 TET2 SAV1 C9orf78 WAC SLC25A40 THEMIS2 MBNL1 ADGRF4 ALKBH6 AMMECR1L OOEP TCTN2 THAP8 RPUSD1 PPP1R14B PIAS3 POGLUT3 PSMD11 MSANTD2 PARP3 FGF23 PRELID2 NUDT22 LIN54 FERD3L NTMT1 DNMT1 NFKBIZ LCN6 DNAJB13 BROX MREG NDUFA8 SIGLEC15 MCMDC2 SMIM5 ZDHHC23 WDR62 SERPINC1 HMGA1 NOP14 CHTF18 GLOD4 SFXN3 PPRC1 SAMM50 TRAF2 TBC1D20 FAM177B PDS5A PGAP3 LAMB3 PSTPIP2 PYGL GNG13 IQCF5 FGF4 GCFC2 IQCF2 NXPE3 C3AR1 IKZF5 SHLD2 PNMT EBAG9 FXYD5 YAE1 VPREB3 ESPNL LGI4 SCAF8 CLEC2B LHX6 CENPL SLC2A4 DNAJC25 MYO1G DDX60 COXFA4L3 SAP18 SAP30BP CFAP92 PLEKHB1 HNRNPAB RBM18 AIDA KAT5 TOR1A SCML4 NDUFB3 RNASEK EIF2B1 GDPD5 BTBD16 ARMC12 SNRPA C14orf39 C6orf136 HELZ LDB1 ABHD12B LSG1 PLAA SKA3 SYBU SLC30A4 SHOC1 EGF ZNF487 ZBTB37 SERP2 RNASEH2C GFI1 EIF4E3 FBXO40 LCN15 ZDHHC20 DIPK1B RRH KANSL1L PSTK FDX2 ATP4B RPS3 NHP2 PPP2R5D BICRAL GALK1 FAM163A CILK1 DTL CCDC88B MC1R HPN LZTS2 LCN8 GNG11 NUCKS1 RBCK1 FHIP1B SSTR2 PPP1R1B BRMS1L KCNRG LRIT3 IQCF3 TIGAR ERBB2 ICAM3 CACYBP PRDM12 CCNT2 UCHL1 FUBP3 MPZL3 PNLDC1 CD3G ERCC4 VPREB1 CHST14 JAZF1 CFAP100 ANGEL2 LAG3 EFCC1 C11orf42 BCL6B PTGER2 POMC ASB15 ENTPD4 CATSPERZ ACAT1 KIAA1217 OR52B2 RALA C4orf46 FAM43A MSGN1 RXFP1 TC2N TIA1 FZD7 GRK1 ORC2 LTO1 SLC11A1 ACADSB ACTMAP BCAS1 COG1 KRCC1 FBXL3 MTNAP1 NDUFA5 RELA PDZD7 PPP1R42 C22orf15 PNPLA3 TAF1D ACMSD SMARCB1 MAB21L3 PARD3 ZNF438 ETFDH DTX4 ITGB4 JMJD6 TSPAN13 SLC41A1 PSMG1 SENP1 VCF1 RPL7L1 NME8 CCNG1 XKR8 MRPS18B PDGFA AGRP RAB29 ITPKC GLYATL2 RRP9 SCN1B NAA16 BRWD1 JMJD4 SLF1 MEA1 LINS1 PTGES TENT4A KLHL7 CLDN12 BLTP1 CCT4 CNTLN POLR3GL BLCAP COQ8B APBB1 PSMD12 TRPT1 SLC35H1 CLPS SYCP2 XPO4 B4GALT5 GTF2H3 SLC2A11 RELCH RABL6 PEAK1 ING3 ITIH1 HPX IFT74 NUDT17 SLC67A1 FAM186A RUNDC3B SDR16C5 C10orf71 FAIM SPICE1 ZNF75D ZCCHC3 SLC10A5 LCN10 CDC42EP4 CCDC9B RHBDF2 LPIN3 HEPACAM GNL1 TYROBP PLEKHS1 ATP6V0D1 PEX6 FKBP2 SOX12 KAZALD1 SEPHS1 TMEM151B RPS10 ATF6 PHTF2 PTGR1 NME6 SEC22A AQP3 NUMBL RCOR3 PROK2 GLMN ALOX12 AKIRIN2 SLC9D1 SLC75A1 ABCF1 ZNF207 METTL23 S1PR3 MXI1 GLYATL1 TMEM177 C9orf50 TRIM13 CAMP PLCB3 ZBTB35 HYCC2 ABHD14B ST6GALNAC1 C8G RPAP2 CCND2 LARP4 TMEM44 ACRBP MRPL19 IDNK PNPLA8 SNRPN HMMR ATP6V0A2 MAT2B UCP3 SCAPER KLRF1 HCLS1 LIX1L MAMDC4 GNMT SIRT2 CWC25 ESRRA GPR160 SMC6 PRDX5 SCN2B IL17D RMND5A BAD HABP4 DZIP3 TMEM35A ARL13A POU2F3 TSC22D1 NOP2 NUP42 LMO7 ABHD14A TMEM106C ARGFX SRPK1 ZFAND1 NUDT4 SIDT1 VEGFB ICE2 TOR1AIP1 THAP9 IMPA1 PRDM7 POLR2I AFG2B GCM1 RCN2 TNFRSF11A ZDHHC1 CIAO3 CPLANE1 CLK1 RECQL5 CYGB KCNK5 DHX16 MYPN CDK13 HPS6 PPP1CB CEP83 MPEG1 ROBO4 ADPRHL1 MOGAT2 LMF1 MRPL42 IFT54 CHD4 ACCSL CYP2F1 MRPL18 SHE FERMT3 CLCA1 PMEPA1 SMPDL3B TCF25 NPAT HAGHL DERL3 CKAP4 SKA2 MFSD11 RUNX2 SSPN ICAM4 LAP3 TCAP LCN12 MON1B TMED9 SIX1 NOLC1 HYCC1 IVD FAABTP NRSN2 ASGR2 CDC14B PRR11 ELF1 HMOX1 BAHD1 CHCHD10 CKS2 SMPD1 MAP9 ASB1 GLRX5 PGRMC1 FXYD3 NDUFB1 SHTN1 RPL23 SCN4B FAM81A ADD1 VIL1 CDK12 HGSNAT CD47 RYBP HSD11B2 CLIP3 PHPT1 MRM3 ARPC2 DARS2 H2AZ2 FGR TRMT61B SETD5 ZBTB16 IQCF6 UCP2 FAM111B RIPK2 TXNIP LRRC36 SLC9A8 AQP10 TMEM45B HDAC7 KLHDC3 ASB6 OVOL1 POLR3C PER2 MRPS14 MIF TCP1 PRCD RAVER1 NANOG PSMB3 AP5B1 B4GALT7 TMEM196 OSBPL5
